Source: Rummagene, which extracts columns of genes from supplementary tables. Genes are given as human symbols even where the study used another organism, and not in the table's order.

Genes (678): FGFR2, CHST1, LARP4B, CHEK2, IRS4, CS, PRF1, GLI1, CCNB1IP1, CBL, ERCC5, MED1, FOXP1, SEPTIN9, PHOX2B, CHD4, FOXO3, TRIP11, AFF1, CDK6, PDGFRA, BMPR1A, FES, MYB, TERT, EGF, SALL4, TRIM27, ARC, ERCC4, ARID2, RAD21, PMS1, CASP8, BRIP1, EPS15, DEK, PPP2R1A, CLTCL1, ARHGAP5, PDGFRB, AFF4, ASPSCR1, EXT1, PML, PIM1, BCL11B, MRTFA, TNFRSF14, STAT5B, TNFAIP3, GNAQ, MAP3K13, NAB2, CSF3, ETV6, UBR5, FLCN, LRP1B, P2RY8, ARHGEF1, MAP2, RHO, ACKR3, CYLD, BCOR, COL3A1, PIK3CA, NFIB, UBP1, DDX10, NTRK1, KMT2A, TLX1, ETNK1, THRA, SLC45A3, POLQ, ABL1, GRM3, IL7R, LMO1, CCR4, VHL, TAF1, ASXL1, ERG, LMNA, TEC, A1CF, MET, BCL11A, ZBTB16, SI, ATRX, CDKN1B, PTPRC, CDH11, AFF3, NSD3, GK, SHTN1, BCL9L, RBM10, KL, RAP1GDS1, TCF3, PTPN1, PTK6, EPHA3, DCT, CIITA, F5, HIC2, NT5C, DICER1, ZNF521, KEAP1, CREB3L2, TBL1XR1, AXIN2, CDKN2C, POU5F1, FKBP9, KLF4, CCDC6, STRN, BCL7A, JAK2, AKAP9, SFRP4, MYH9, MMUT, FANCC, ASXL2, AMER1, PRKAR1A, DGCR8, TBXT, WNK2, ATM, FUS, SOX2, DDX1, PIK3R1, MDM2, GATA2, HLA-A, SH2B3, MPL, IKBKB, PRRX1, SS18, RNF43, ELF3, PTPN6, HERPUD1, TSHR, NSD1, CNOT3, KAT6A, TF, CUX1, SMO, NBEA, RCC2, SH3GL1, AFDN, TGFBR2, AKT1, ITK, COL1A1, ARHGEF12, STK11, FBXW7, FOXL2, PRDM1, ACSL3, DNMT3A, HLF, SP8, RSF1, SLC34A2, CCND2, CXCR4, ELF4, KDM5C, CTCF, MN1, CLIP1, TET2, EBP, AK2, MTCP1, BCL6, CR1, SP1, BCL9, ESR1, LCP1, RECQL4, KLF6, MAML2, HOXA1, TMEM127, PLCG1, LRIG3, PRKCB, CTNNA2, ROS1, CBFA2T3, AIP, LZTR1, BUB1, RPN1, HSP90AA1, AR, CSF3R, CDH1, TG, FAT1, FLT4, FANCA, HEY1, MUC4, EGFR, SETBP1, PPM1D, ZRSR2, MYH11, FAT4, PICALM, HOOK3, ZBTB1, WT1, CCR7, DNAJB1, BCLAF1, FGFR1, HOXD13, GAS7, PPFIBP1, TFEB, MITF, GOLGA5, NOTCH1, CDKN2A, PCM1, MYOD1, LAT, CP, FOXA1, BCL2, SMC1A, NCOR2, KIAA1549, HOXA11, TAT, CCND1, IST1, DNM2, F12, SRC, MDM4, DCAF12, SEPTIN5, STAG2, KLK2, TCP1, MLLT6, AMT, ARID1B, POLD1, STAG1, LHFPL6, ECT2, HIF1A, CD79B, PAX8, TSC1, ZMYM3, LEF1, PREX2, SGK1, ATP2B3, CDK4, OXR1, PALB2, HIP1, PAX3, TFRC, GATA1, PARG, FAM131B, KNL1, DDX6, SUFU, EPHA7, FCRL4, BRD3, PPARG, EIF4A2, CUL3, RPL10, XPO1, HOXD1, HOXC13, TENT5C, SRGAP3, PMS2, FBXO11, MEN1, USP6, ECT2L, FEV, LMO2, ETV1, EP300, BMP5, NT5C2, WRN, PIK3CB, NSD2, SEPTIN6, FLT3, C7, JAK1, EZR, KMT2C, FOXR1, CSMD3, TP53, NFE2L2, DDR2, FIP1L1, TBP, MTOR, NUTM1, STAT3, F3, NDRG1, LPP, EBF1, TH, ZNRF3, PRDM2, IL6ST, DROSHA, SBDS, SS18L1, CARS1, ERBB4, ERC1, GNA11, HSP90AB1, BCL2L12, C5, MAP3K1, NOTCH2, MLF1, KCNJ5, PER1, FGFR3, CRTC1, TFE3, RANBP2, LASP1, PSD, BRAF, RIN2, GPHN, NFKBIE, DCC, ATR, CDH17, ZNF331, EED, ZFHX3, IK, ETV4, ARID1A, FANCE, TPR, ATF1, SF3B1, GC, MSH2, PTCH1, FLI1, RECQL, FLNA, KDM6A, ARAF, PRPF40B, HNRNPA2B1, RBM15, TAL1, TRIM3, BRCA2, MYC, SF1, MUTYH, PRPF4, PCBP1, PAX7, RNF213, TRIM33, USP8, FAS, IL2, CRTC3, TBL1X, PAFAH1B2, NF2, CNTNAP2, RALGDS, ABL2, TAF15, BAP1, STAT6, SND1, ARHGAP26, MSH6, MGA, FIBP, MYCN, CA4, SP6, KIT, RET, NCOA2, TOP1, THRAP3, WWTR1, DCAF12L2, REL, CHD2, EN1, F7, MLLT3, BTK, BRCA1, IRF4, AXIN1, GOPC, PDCD1, POLG, NKX2-1, MTA1, BIRC6, SMARCA4, WWP2, BUB1B, CANT1, RP1, MLLT10, TET1, FCGR2B, CREBBP, HNF1A, PWWP2A, NUTM2A, IDH2, TRAF7, TRRAP, NTRK3, NF1, MNX1, JAK3, CIC, MALT1, FOXO4, EPAS1, FAT3, GNAS, CNBD1, CDH10, PTPRB, PF4, POU2AF1, ROBO2, PTPRK, CTNND2, CDX2, BCORL1, LCK, SIRPA, RGPD3, RLF, ELN, MLH1, XPC, IKZF1, CHST11, ERCC3, NTHL1, PRKACA, CYSLTR2, PBRM1, ZNF429, ERCC2, GATA3, BARD1, TCF7L2, FAM135B, CA2, NCOA1, TFG, ZNF19, MUC16, RGS7, KDM5A, PDE4DIP, CHD7, ACSL6, NBN, RB1, TBX3, F2, MYH1, LARP4, KAT7, SKI, NONO, PABPC1, SMAD2, SDC4, UTY, TRIM24, MYCL, MYO5A, ABI1, TNN, GPC3, WDCP, SYK, HR, ALDH2, TCF12, ZNF479, GRIN2A, NCOR1, WIF1, BCR, FANCF, RUNX1T1, POLE, ATIC, ITGAV, CAMTA1, BLM, DCTN1, PTPN13, CREB1, VAV1, PC, CRNKL1, TNC, TP63, BRD4, ELL, CDK12, QKI, KAT6B, RAD51, FHIT, FBLN2, CTNNB1, BCL10, FAH, OLIG2, GMPS, EWSR1, DDX5, CLTC, NFKB2, PTPN11, ID1, SPOP, EML4, ZEB1, ACVR2A, CALR, LIFR, MSI2, FAM47C, APC, EXT2, TNK1, ERBB3, RAF1, ANK1, KDR, KMT2D, KTN1, FUBP1, ALB, NRG1, MECOM, MLLT1, FGFR4, DAXX, NR4A3, CSF1R, NUMA1, NFATC2, APOB, IL21R, FBL, NUP214, CEP89, KIF5B, CREB3L1, COL2A1, C3, PLAG1, TRIM2, MB21D2, ELK4, TCF7, CARD11, SUZ12, RABEP1, WAS, RARA, PSIP1, CBLC, CLP1, MAP2K2, FANCD2, H3C2, NCKIPSD, EIF3E, APOBEC3B, EZH2, PAX5, SDHA, ARNT, HRAS, CTNND1, MAFB, CSF1, TSC2, SETD2, STIL, PDE4D, SPEN, PRDM16, ZCCHC8, C6, CNTRL, NIN, ACVR1, RCE1, PTPRT, ERBB2, TMPRSS2, ALK, CCNC, TK1, LRP1, CBLB, ZNF384, SPECC1, PBX1, BCL3, SMARCB1, NUP98, PRCC, ZNF3, PDGFB, ATP1A1, POT1, CACNA1D, NUTM2B, RUNX1, MED12, TLX3
Column: 41525_2021_229_MOESM2_ESM.xlsx-Supplementary_Data_1f-Unnamed_18
Caption: Table **1**  Supplementary Data 1

Genes (819): RMI2, DCAF12, CDH17, PRKAR1A, GNA11, POT1, CLTC, CCNE1, KIT, ROS1, SPEN, UBR5, PTCH1, ACSL3, C2, SS18L1, FBL, SMAD3, CDKN1A, NFIB, ERG, PTPRC, CTCF, CP, CEP43, STRN, APOB, IST1, BCORL1, NCOA4, NSD3, MTCP1, RARA, DNAJB1, MLLT1, LRIG3, RB1, MECOM, RALGDS, PARG, TPM4, CARD11, AXIN1, CLIP1, TNN, CREBBP, RLF, LYL1, POLD1, ERBB4, PDC, SGK1, ROBO2, CYSLTR2, BIRC3, BCLAF1, SFRP4, PRKACA, CREB3, TET2, TFRC, TCF3, TRIM27, SDHC, PREX2, RNF43, MYCL, ELL, ACVR1, CCR4, P2RY8, RANBP2, CDK6, PRF1, CHST1, EIF3E, GRIN2A, TCEA1, RCE1, CEP89, MLH1, PRCC, HOXA13, NUMA1, ELK4, ERCC4, ITGAV, MAP2, FANCD2, VHL, ATF1, PMS1, KLF4, DDX1, WWTR1, CBLC, ABL1, MAF, CACNA1D, TRIP11, TLX1, EPS15, DEK, ETV1, SMARCB1, CD79B, NDRG1, PDE4D, EML4, NRG1, F7, CCNC, MAFB, ETV5, APOBEC3B, EBP, SH3GL1, HMGA1, NACA, CCND2, FST, RECQL4, EXT1, NR4A3, CA1, KMT2C, BRD3, LIFR, ERCC5, SSX1, EWSR1, IL6ST, NF1, MAPK1, ARID1A, DDB2, CASP8, POLE, CD28, LMNA, LRP1B, MUC16, IL6, HERPUD1, PDE4DIP, XPC, JAK1, CSF3R, CNTRL, TCL1A, LARP4, EGF, GRM3, RGS7, NFKB2, ACKR3, FBLN2, RUNX1T1, TFEB, WAS, HR, RSF1, CA2, RSPO3, CHD7, PIK3CA, H3-3A, LIF, SMO, CCR7, FKBP9, RET, TPM3, BTK, EP300, ARHGAP5, IDH1, JAK3, NUP98, MMUT, MT2A, CRTC3, QKI, RDM1, SMC1A, PAX7, MAP2K2, MTA1, GOPC, HRAS, FOXO4, RABEP1, CDK1, MED12, NONO, CDC73, TCP1, CS, TBXT, RAD51B, BRAF, AFF3, GPHN, DCTN1, REL, LASP1, HOXD1, RGPD3, THRA, PDGFRA, RAD21, MYO5A, NPM1, CTNND2, H3-3B, CBLB, TNFRSF17, KDSR, BAP1, OXR1, H3C2, ACVR2A, CDK12, SSX4, RD3, C6, USP6, ARNT, HIP1, MUC4, MSH6, ANK1, RHOH, CBFA2T3, POLQ, PRDM2, FLNA, CEBPA, C7, STAG1, FAM47C, SALL4, SETD2, ZBTB1, ALK, CD74, PICALM, RPL10, PBRM1, FEN1, NSD2, NCOR1, SMARCE1, HSP90AB1, CDKN2C, PPM1D, DCD, BCL10, CDX2, THRAP3, SMAD2, ZNF521, WIF1, CLP1, STAT5B, CUX1, TLX3, AFF4, AXIN2, MYB, UBP1, CRNKL1, MTOR, CDH11, BCL11B, DICER1, PDGFRB, RECQL, PDCD1LG2, FNBP1, TOP1, DNMT3A, GNAQ, PLCG1, NTRK3, CTNND1, EIF1, PHF6, MN1, PAX8, HNRNPA2B1, MAX, FBXO11, CCDC6, A1CF, POLG, CIITA, RCC2, CD79A, DRG1, TET1, NCOA1, PBX1, ERBB2, MET, RPL22, BCL2L12, APC, USP8, TENT5C, MLLT11, SP8, FANCF, ATP2B3, AFF1, NBEA, ETV4, MUTYH, FOXL2, STAG2, COL1A1, COL3A1, CNTNAP2, SDHAF2, TRIM33, BTG1, ASXL2, DGCR8, ALDH2, ARHGAP26, ELF3, NOTCH1, ZNF479, PAX3, NCOR2, GC, PPP6C, PIK3R1, KAT6A, PTEN, FBXW7, RAN, CREB1, EPHA3, GLI1, TNC, NT5C2, CDH10, FUS, DCT, POU2AF1, PSIP1, ATR, ID1, DDR2, FGFR4, SFPQ, BIRC6, STAT3, KDM5A, MGA, CTNNA2, GMPS, ACSL6, BLM, HOXC13, CIC, C3, TAF15, S100A7, ARID1B, PSD, GAS7, JUN, IRS4, WDCP, RNF213, EED, AKT3, PHOX2B, FLT3, CDKN1B, CHD2, KIAA1549, ZNF429, MSH2, TEC, LCK, SF3B1, FH, GPC3, TGFBR2, PDCD1, ELF4, PIM1, VTI1A, ID3, TH, SBDS, IKBKB, MSI2, WRN, CER1, PTPN13, TAF1, JAK2, MAP3K1, NF2, NFATC2, FOXO1, NFKBIE, CSF1, RUNX1, BUB1B, SH2B3, MYCN, ZMYM3, FLCN, ASXL1, DNM2, ECT2, ZNF331, TCF12, ABI1, COL2A1, F3, CD209, IL2, PTK6, PTPN6, MRTFA, CHEK2, BCR, ARHGEF1, GNAS, IRF4, TRIM2, KDR, TAL1, HMGN2, WNK2, JAZF1, CD27, SKI, PLAG1, ASPSCR1, LCP1, FGFR3, YWHAE, NFE2, PPFIBP1, ETNK1, BCL11A, EPHA7, SYK, SSX2, IDH2, ATIC, LSM14A, MYH1, KCNJ5, FHIT, SDHB, SOX2, CYLD, F2, EBF1, SMAD4, KEAP1, SND1, EZR, NAB2, CHD4, SUZ12, MEN1, MB21D2, SLC34A2, NT5C, RNF4, BMPR1A, FGFR1, CYP2C8, IKZF1, HOXA1, TCF7L2, TSC2, FOXO3, CD2, CNBD1, SP6, PRKCB, TBL1XR1, FOXP1, HOXA9, MYC, GOLGA5, MAL, PRRX1, TSHR, SDHD, HOXA11, KLF6, HOXD11, B2M, AKT2, HNF1A, ARHGEF12, CCNB1, KLK2, ARAF, ZRSR2, CR1, FAM131B, CALR, NUTM2A, PRDM16, ERCC3, MDM2, DAXX, BCL9L, BRCA2, TNK1, AK2, EIF1AX, RAP1GDS1, FIBP, MT3, RPN1, CCNB1IP1, PTPN1, CD274, AR, TNFRSF14, ZNF19, SMARCD1, AKAP9, HOOK3, CREB3L1, PPP2R1A, AKT1, HIF1A, ECT2L, IL7R, DDX5, SMARCA4, RHOA, MED1, CD7, PCM1, TBP, RIN2, PMS2, OMD, PDGFB, ERBB3, KTN1, EN1, FAM135B, MUC1, RBM15, NBN, F12, BUB1, TAT, SUFU, CBFB, PAFAH1B2, FANCG, BCL6, PTPRK, TMPRSS2, ESR1, WT1, MPL, SRSF3, KIF5B, MAP2K1, LMO2, DROSHA, SIRPA, STAT6, MAP3K13, MLLT6, OLIG2, PIK3CB, SETBP1, MYH9, BCL7A, ZCCHC8, TPR, NTRK1, SDHA, KNL1, PWWP2A, ZBTB16, DDIT3, FAT4, BCL3, BARD1, TK1, RSPO2, CREB3L2, FAT3, RHO, BRCA1, TMEM127, CARS1, FCGR2B, BRD4, DCAF12L2, NCKIPSD, SLC45A3, KAT7, CUL3, AK3, NCOA2, SI, SHTN1, PAX5, ISX, TG, SPECC1, LEF1, ID2, XPA, KDM5C, CCND1, PTPRT, ELN, ITK, HOXC11, TSC1, CRTC1, FOXR1, SRSF2, CSF1R, GATA2, RNF2, MYD88, CDH1, AMER1, UTY, TP63, OTC, ATRX, MDM4, CBL, NOTCH2, CDKN2A, RAD51, ARID2, LSM1, C5, FCRL4, CSF3, ETV6, KAT6B, COA1, EGFR, FES, PTPRB, MLF1, AIP, NUTM1, LMO1, FUBP1, PTPN11, KL, HMGA2, ERC1, PRPF40B, RBM10, ZEB1, DDX3X, IL21, MITF, ZNF2, MB, TFPT, PRDM1, KMT2A, SET, FAT1, EXT2, SS18, BRIP1, DUX4, MNX1, MYOD1, CNOT3, EPAS1, ABL2, PABPC1, FGFR2, CHST11, PML, NUTM2B, SRC, IL7, TFG, FANCA, EIF4A2, TRIM24, ATP1A1, TERT, HSP90AA1, CRLF2, HLF, TNF, KRAS, FSTL3, BCL2, KMT2D, AMT, NSD1, CHIC2, LARP4B, TRRAP, HOXD13, IK, SOCS1, FANCC, TF, PRPF4, LPP, TBX3, KDM6A, FIP1L1, CSMD3, FLI1, FAS, CTNNB1, NTHL1, TNFAIP3, HEY1, F5, SP1, NIN, MSN, PPARG, CDC7, TRIM3, RAC1, POU5F1, FAH, MYH11, MLLT10, IL21R, EZH2, FOXA1, WWP2, SP9, ZNRF3, SPOP, BCL9, STK11, NFE2L2, FEV, AFDN, RPL5, LRP1, CLTCL1, NUP214, HLA-A, SRGAP3, ALB, AK1, MALT1, TRAF7, CXCR4, ATM, GK, DDX10, PF4, CAMTA1, DCC, PC, SDC4, ARC, TCF7, MAML2, CDC6, MAP2K4, VAV1, YOD1, ZNF384, STIL, XPO1, BCL2L1, HIC2, CDK4, TP53, FLT4, ERCC2, TBL1X, GATA3, RAF1, GATA1, SF1, PALB2, TFE3, FANCE, CCND3, CHCHD7, LHFPL6, LAT, LZTR1, DDX6, CA4, PER1, RP1, KNSTRN, ZNF3, NRAS, BMP5, ZFHX3, CANT1, MLLT3, BCOR
Column: 41525_2021_229_MOESM2_ESM.xlsx-Supplementary_Data_1g-Unnamed_3
Caption: Table **1**  Supplementary Data 1

Genes (739): XPO1, NCOA4, PTPRT, CDH10, DDX1, CLP1, TENT5C, RHOH, CUL3, FES, PMS1, NBN, LEF1, IK, TCF12, IKZF1, ERCC5, LCP1, CNBD1, C5, ARAF, LSM14A, FOXL2, STIL, ELL, C2, GAS7, NFATC2, BCOR, IDH1, NTRK3, CTNNA2, COA4, LZTR1, ETV1, POLE, NUTM2A, CUX1, FAH, C7, ZNRF3, CBFB, AKAP9, ZCCHC8, RIN2, BAP1, CCR7, BMP5, FST, FUBP1, RUNX1T1, TSHR, F12, FBL, ERCC4, NUTM1, EBF1, UTY, ZNF384, STAT5B, CD74, CREB1, MED1, ERBB3, BCORL1, RBM15, DDX10, GATA1, CDC73, KDM5A, DEK, FIBP, AFF4, TCEA1, CEP43, KMT2D, EBP, NFKB2, SPECC1, MLLT3, TMEM127, MUC4, APC, PTPRC, RGPD3, PDC, ARNT, RHOA, CNTRL, HMGA2, MB21D2, DDX6, TLX1, ESR1, RABEP1, KLK2, STAG2, SMO, CCR4, TRIP11, HOXA11, KTN1, MAML2, NTRK1, CAMTA1, SLC45A3, ETV4, CDX2, CACNA1D, CTNNB1, RSPO3, CEP89, CSMD3, SET, SSX4, MGA, MAP3K1, FEV, TFG, COL2A1, BCLAF1, TNFRSF14, FBLN2, USP8, PRDM1, EIF4A2, TET2, FCGR2B, TF, APOB, CA4, HLA-A, ID1, CTNND2, TBXT, TET1, KNL1, PBRM1, CDK12, TFRC, HOXD1, CS, MALT1, FLI1, EZH2, MYCL, CR1, CIITA, GPC3, PER1, MLLT6, PDCD1LG2, NONO, KDM5C, CRTC3, IL6ST, DAXX, TMPRSS2, ZRSR2, LHFPL6, ID3, HSP90AB1, IL7R, TP63, JAK3, TRRAP, RCC2, NRAS, FANCF, CDKN2C, ACSL3, CCNB1, RHO, APOBEC3B, MEN1, RNF213, CCDC6, FAS, HERPUD1, TGFBR2, TRIM24, ELF4, ZNF429, POU2AF1, PAFAH1B2, MECOM, RPN1, IL21R, TAF15, FANCA, CD79B, NIN, SMARCB1, SETD2, PRKAR1A, WAS, FLCN, ZNF19, HOXC13, TNN, MED12, SFPQ, TSC1, TPR, BARD1, CTCF, SP8, ELK4, FOXA1, PTPRK, BCL10, GC, FLT4, ARID1B, PRKCB, PAX5, YWHAE, LARP4B, PPARG, HMGA1, TRIM3, CDC7, NSD2, CDH17, FOXO3, ITGAV, DCAF12L2, CARD11, CSF1R, PSD, DCT, PBX1, CHST11, CDK6, SH2B3, PHF6, SOX2, VAV1, FKBP9, MAP2K2, FGFR1, CCNB1IP1, TRIM2, ZBTB16, DCD, AMER1, MAP3K13, ATRX, ARC, GPHN, PTPRB, FIP1L1, CD209, PTPN13, AMT, BRAF, TCP1, PRRX1, THRAP3, MITF, TH, MTOR, CHST1, KMT2A, NUP214, JAK2, ECT2, CHD2, AR, EGF, DDX5, TAF1, FNBP1, CLTCL1, CREB3, AFF3, NFIB, UBP1, KRAS, CBLB, RBM10, SUZ12, CBLC, CSF1, MPL, CDKN1A, GLI1, EGFR, RAD21, TP53, FLNA, EWSR1, PIK3CB, PLAG1, XPA, THRA, PRF1, MAF, MLLT10, ZFHX3, HLF, CA1, CYP2C8, CALR, NOTCH1, EP300, PARG, C3, SETBP1, SKI, ABL2, NUTM2B, BLM, MYH1, CD27, QKI, RAD51B, MLLT1, IRF4, HIF1A, TPM3, ASXL2, HOXA13, KMT2C, TNFAIP3, RALGDS, PHOX2B, HRAS, PPP2R1A, NSD1, PDCD1, SUFU, BTK, PTK6, VHL, GATA3, NT5C2, H3-3A, RAF1, LARP4, FAM135B, FAT4, PDE4D, EPS15, CYSLTR2, MYD88, CYLD, MMUT, SEPTIN9, BCL9L, BUB1B, DCTN1, NOTCH2, LPP, GATA2, COL3A1, ABL1, LCK, MYOD1, TSC2, CDKN2A, ERC1, RSF1, STAG1, RAC1, DDB2, CBFA2T3, CD2, SEPTIN5, CRNKL1, FAT1, FCRL4, ERCC2, FEN1, ARID2, FGFR3, RUNX1, SHTN1, XPC, DNM2, NTHL1, ETV5, PLCG1, CCND1, GK, MYC, P2RY8, LIFR, ALK, BTG1, BIRC3, CASP8, TCF3, DDR2, PIK3R1, CREB3L1, TRIM33, RPL5, POLD1, CBL, SBDS, GRIN2A, YOD1, CREBBP, SP6, ISX, PPFIBP1, PDE4DIP, AKT2, PCBP1, F5, CDH11, CSF3R, KDSR, CREB3L2, SDHB, BRCA2, BRIP1, ZNF479, CARS1, EED, SH3GL1, TOP1, ITK, ABI1, ELN, MYB, SRGAP3, DCC, SDHA, PCM1, NR4A3, ZNF331, TEC, GRM3, CLIP1, TNC, MSH6, SMAD4, DRG1, BCL2L1, FAT3, FUS, LAT, MN1, SALL4, RLF, ETNK1, HNRNPA2B1, FOXO1, MYH9, CSF3, NPM1, FOXP1, CCND3, MET, AXIN2, PDGFRA, F2, LRIG3, CCNC, BCL11B, MAP2, COL1A1, RD3, TBL1XR1, RECQL, MYH11, DROSHA, DCAF12, PDGFB, ROBO2, EIF3E, EXT2, BCL2L12, ARID1A, TCF7, ELF3, JAZF1, SND1, ZEB1, BUB1, GMPS, NCOR1, MSH2, CDKN1B, STK11, TAL1, CDH1, ZMYM3, GNAS, EPAS1, MLH1, BRD3, UBR5, FANCC, ERBB4, S100A7, CNOT3, FGFR2, CLTC, ACKR3, KLF4, MRTFA, MUC1, IDH2, ASPSCR1, PPM1D, TERT, CER1, BCL9, TFEB, PALB2, TRAF7, STRN, SRSF3, NDRG1, ATIC, MYCN, HOOK3, TFE3, BCL6, CDK1, RP1, USP6, PTEN, KIF5B, DICER1, NF1, IST1, STAT3, CDC6, TCF7L2, ZBTB1, SS18, EPHA3, CHD7, ROS1, RNF4, SI, PWWP2A, PREX2, BRD4, MAP2K1, REL, HNF1A, ANK1, AKT1, CHD4, EN1, CP, NAB2, CD7, PML, SIRPA, NKX2-1, NRG1, NACA, PRKACA, PF4, KIT, NCOR2, TRIM27, SGK1, SLC34A2, MAP2K4, FGFR4, ZNF3, SYK, ERCC3, DGCR8, RNF2, SMAD2, TBL1X, HIP1, PAX8, AFF1, KL, SRC, GOPC, WWTR1, MLF1, MYO5A, RSPO2, BIRC6, CHEK2, PRDM2, SP1, NCOA1, CTNND1, ZNF521, SMARCE1, NFKBIE, OXR1, PIM1, KNSTRN, MSN, PTCH1, ACVR2A, HOXA9, WT1, RARA, NCOA2, NSD3, GNAQ, CCNE1, ALDH2, BCR, NCKIPSD, NUMA1, ERG, TAL2, ATM, FOXO4, WDCP, RB1, FLT3, SFRP4, PRPF40B, WNK2, NFE2L2, RET, POU5F1, HIC2, RPL10, PIK3CA, STAT6, PRDM16, CNTNAP2, KIAA1549, TAT, WWP2, ACSL6, NF2, C6, RNF43, FBXO11, EPHA7, CANT1, BRCA1, CDK4, WRN, MNX1, ATR, IRS4, EZR, LRP1, HOXD11, SEPTIN6, IKBKB, KCNJ5, TNK1, POLQ, KAT6B, H3-3B, SF1, LRP1B, TPM4, FAM47C, DDX3X, ZNF2, PRCC, TBP, RECQL4, CEBPA, SMC1A, EXT1, SMAD3, BCL11A, ATP1A1, OMD, KDR, ARHGEF1, LMNA, RANBP2, ERBB2, WIF1, SDC4, NBEA, AFDN, SP9, AXIN1, SPOP, RGS7, SPEN, GOLGA5, SMARCA4, JAK1, PC, CIC, MTA1, SF3B1, ATP2B3, ARHGEF12, TBX3, KAT7, FANCE, KAT6A, ARHGAP26, CXCR4, ACVR1, MUC16, HOXD13, HSP90AA1, AK2, F7, ASXL1, RPL22, FANCD2, NUP98, KEAP1, TK1, PAX7, TG, SMARCD1, KDM6A, HOXC11, MAFB, ALB, DNMT3A, POT1, HR, PABPC1, PTPN11, SS18L1, HOXA1, POLG, CRTC1, MAX, BMPR1A, JUN, FBXW7, PDGFRB, RAP1GDS1, PTPN6, EML4, ARHGAP5, FANCG, A1CF
Column: 41525_2021_229_MOESM2_ESM.xlsx-Supplementary_Data_1g-Unnamed_6
Caption: Table **1**  Supplementary Data 1

Genes (777): FSTL3, LEF1, IL6ST, BCL2L12, MSH2, ZCCHC8, FIP1L1, FIBP, KL, CSF3, F3, NUTM1, MUC4, DCTN1, OXR1, DNMT3A, RBM10, RCC2, H3-3B, PAX5, CDC6, CSF3R, CHCHD7, PAX7, ERG, PTPN1, IL7, BCOR, WIF1, TBL1XR1, MSH6, PBX1, CRTC3, ETNK1, HERPUD1, SYK, PICALM, FOXO1, HOXD11, FGFR2, RNF213, ZRSR2, PTPRT, CUL3, DDX1, NUP98, C3, UBR5, NRG1, FCRL4, FAM131B, XPC, BCL6, SND1, UTY, LARP4B, ACVR1, PRKAR1A, VTI1A, TFPT, CCNE1, SMAD4, ELF3, STAT3, RGS7, AKT2, PTEN, NF1, TRAF7, CDC7, CDX2, RARA, CDC73, PDE4DIP, AKT3, FANCD2, MLH1, IDH2, FH, MLLT1, DDX3X, MAL, KIT, CLTC, RAF1, PTPN11, TFE3, ACVR2A, PAFAH1B2, CNBD1, IL21, RPN1, ZNF429, CASP8, VAV1, RD3, TNC, MAP2K4, HOXD13, FUS, HSP90AA1, CER1, KAT7, CHST11, REL, COL2A1, LRIG3, PPP6C, TCF7L2, RDM1, LZTR1, USP6, RSPO3, HIC2, CCND2, ARID2, MT2A, NF2, MYOD1, BCL3, RGPD3, GOLGA5, KEAP1, UBP1, SUZ12, ATR, ITK, IST1, MAP2K2, CBFA2T3, PRPF40B, SKI, DDB2, BRD3, DGCR8, EP300, TNN, WWTR1, CD79B, BCL2L1, ATP2B3, HIF1A, MAX, CUX1, PRPF4, RECQL, PRDM16, FKBP9, CACNA1D, MAPK1, RMI2, C7, EGF, AFDN, LCP1, CD74, NUTM2A, CHD7, AFF4, CSF1R, RHO, CBFB, CNOT3, STK11, EML4, CDK4, ATIC, FOXO4, KDM5C, ETV5, KAT6B, ATF1, ERBB2, ATRX, KRAS, CRNKL1, TNFRSF17, CREB3L2, CBL, HOXA9, SFPQ, SMAD3, MUC1, HNF1A, NUP214, RP1, ARHGEF1, RNF4, ABL1, PDCD1LG2, MLLT10, AMT, BLM, SEPTIN6, EWSR1, KLF4, LYL1, ERCC4, STAG2, WNK2, CCNC, STRN, THRAP3, CD79A, JAK2, TBX3, AK2, MUTYH, PRKCB, RPL22, HMGN2, SMARCD1, COX6C, PDGFB, RPL10, EZR, PBRM1, CREB3L1, ARAF, PRDM1, SEPTIN9, CRTC1, LIFR, ANK1, ERBB4, PDGFRA, FLT4, SS18, IL6, LIF, CANT1, CLP1, TNFAIP3, GPHN, ERCC3, CDH1, PPARG, SDHD, NFKB2, CHST1, GMPS, AFF3, MLLT6, BRCA2, MGA, VHL, ETV4, NT5C, CREB1, TBL1X, CCNB1, COA1, TRIM2, NTHL1, RPL5, FAT3, MYD88, MMUT, JAZF1, CA4, FGFR3, LSM14A, NR4A3, RABEP1, NTRK3, CR1, TCL1A, LHFPL6, CRLF2, DROSHA, CD2, NFATC2, SPEN, PPP2R1A, CDKN1A, HRAS, MYH9, MTA1, SMO, EPAS1, EXT1, ATM, TERT, DDR2, APOB, ELN, NPM1, LPP, TCEA1, MYCN, FHIT, SMARCE1, APOBEC3B, BCL11B, TCF3, PTPRK, NFE2L2, C5, WT1, TEC, RIN2, SUFU, PDCD1, THRA, ARHGAP5, PTK6, PML, SDHA, FCGR2B, GPC3, AXIN1, DRG1, NT5C2, KNL1, SETD2, KDR, PIK3R1, B2M, FBXO11, TMEM127, ACSL6, KDSR, BIRC3, CARD11, CDH17, PAX8, SP8, GRIN2A, MUC16, RNF2, SET, FOXO3, KNSTRN, NOTCH2, CBLB, SRC, NRAS, HLF, TG, PER1, TBP, BCR, HOXA1, NSD1, ETV1, IL21R, ETV6, GRM3, ARID1A, CD274, NONO, PLAG1, FLCN, FUBP1, ZNF331, XPA, FANCE, ALDH2, RHOA, FNBP1, FAT1, EIF1AX, MT3, FAM135B, MTOR, STIL, SPOP, HMGA2, KDM5A, TRIM33, ASXL2, PC, CLIP1, NACA, CEP43, PALB2, BARD1, BRCA1, PIK3CA, ELF4, CNTRL, SGK1, CDKN2A, SH2B3, TAF1, MED1, PDC, PABPC1, PDGFRB, DNAJB1, PRF1, MYB, HR, TH, BCL7A, TSC1, RUNX1T1, DDX5, IL7R, CDK12, WAS, GOPC, EED, WWP2, F5, POLD1, TRIM27, GAS7, APC, C6, SSX1, PIM1, CTNNB1, SEPTIN5, ALK, FBXW7, NFKBIE, DEK, CD28, KIAA1549, TCP1, BCL11A, BIRC6, NIN, GC, SMAD2, POLE, ABI1, NFIB, CDK6, TOP1, ZNRF3, CHD2, DUX4, CHD4, DCT, H3-3A, FANCG, HEY1, EBF1, TP53, ARHGAP26, CARS1, EBP, GLI1, CCND1, TF, SFRP4, LMO1, MEN1, KDM6A, KLK2, ISX, IKZF1, A1CF, OTC, SLC34A2, SI, SDHB, PRDM2, ACSL3, ATP1A1, PCM1, PSD, IRF4, RBM15, CNTNAP2, ASPSCR1, POT1, CAMTA1, CDKN2C, PAX3, PPM1D, NOTCH1, ERBB3, MED12, SRSF3, AFF1, PLCG1, BRAF, ZNF3, DCAF12, P2RY8, TLX1, CDH10, MSN, SDC4, RAC1, TPM3, TFRC, MAP2K1, PMS2, TPM4, TLX3, NUTM2B, NDRG1, NBEA, CYLD, PTPN13, TSHR, TP63, ZMYM3, CDK1, SIRPA, ZBTB16, KCNJ5, KMT2D, EZH2, AKAP9, CSMD3, TRIP11, FLI1, LCK, CYSLTR2, POLG, KMT2A, ZNF2, EIF1, AK1, BAP1, CD7, LRP1, NCOR1, FES, MITF, PREX2, NCOR2, GATA3, MDM2, F2, RCE1, ARID1B, SSX2, TCF7, NTRK1, RET, ERC1, PTCH1, RNF43, ERCC5, MYO5A, CNBP, FAH, TGFBR2, KMT2C, GNAS, TNK1, TET1, LMO2, IKBKB, LASP1, PRCC, CCR7, MYH11, ABL2, FANCA, MLF1, BRIP1, RANBP2, FOXR1, HLA-A, AKT1, FOXP1, SSX4, WDCP, PRRX1, ZNF521, RSF1, ARHGEF12, TAL1, FBLN2, BCL9L, MET, MECOM, ELK4, MYH1, STAT6, CTNND1, CREBBP, PTPRC, FAT4, NSD2, SDHC, XPO1, MB, NCOA4, IDH1, CTNNA2, SS18L1, PPFIBP1, BTK, GK, CA2, DDX10, BMP5, EGFR, PSIP1, RSPO2, CTNND2, CP, CLTCL1, LMNA, RALGDS, PTPN6, RECQL4, HIP1, TBXT, DCC, CDH11, MSI2, S100A7, TFG, AXIN2, F7, FEV, PIK3CB, TRRAP, SETBP1, RAD51, NBN, AIP, MAP2, TAT, ERCC2, MRTFA, PF4, DNM2, BCORL1, TRIM3, IK, SF1, ELL, TK1, U2AF1, SBDS, ZEB1, TSC2, FGFR4, ARNT, LRP1B, NFE2, PRKACA, CA1, HSP90AB1, RLF, GATA1, GNAQ, POU5F1, FST, ECT2, NCKIPSD, FBL, PHF6, TAF15, SDHAF2, COL1A1, BCL9, CEP89, CTCF, ALB, COL3A1, SRGAP3, ASXL1, YWHAE, NCOA2, SP1, F12, MALT1, NAB2, SALL4, CBLC, SPECC1, SH3GL1, TNFRSF14, EXT2, NUMA1, TFEB, GATA2, ZNF479, FAS, TPR, MB21D2, SMARCA4, BCL2, BCLAF1, JAK3, PMS1, HOXA11, CIC, JAK1, EIF3E, DCD, RB1, LARP4, CD209, CHEK2, LSM1, MAML2, LAT, SHTN1, PHOX2B, EPHA7, RAD21, IL2, MDM4, WRN, GNA11, TET2, DAXX, CREB3, EIF4A2, STAT5B, CCNB1IP1, CSF1, NSD3, TMPRSS2, EPS15, CCND3, TCF12, FGFR1, BRD4, SLC45A3, HOOK3, ESR1, CCDC6, ZFHX3, POLQ, DDX6, MLLT3, MPL, SF3B1, CIITA, MAP3K1, STAG1, ROBO2, DICER1, ECT2L, TRIM24, NCOA1, POU2AF1, EPHA3, RAP1GDS1, MNX1, BUB1, HNRNPA2B1, RUNX1, FANCC, CD27, CS, ITGAV, ROS1, FLT3, ZNF384, SMC1A, CYP2C8, ZNF19, AR, KTN1, RAD51B, KIF5B, PDE4D, KAT6A, BMPR1A, MAP3K13, PARG, FLNA, CHIC2, PTPRB, QKI, USP8, SMARCB1, BUB1B, RAN, AK3, ID2, CXCR4, CALR
Column: 41525_2021_229_MOESM2_ESM.xlsx-Supplementary_Data_1g-Unnamed_9
Caption: Table **1**  Supplementary Data 1

Genes (610): NRAS, TSHR, PPM1D, AKT2, KLK2, ALDH2, EPHA3, TMEM127, WT1, SH2B3, TPR, ABI1, PREX2, MLLT10, PMS2, TCF12, TBL1X, FOXP1, TRIM33, DNM2, BCL11B, ZFHX3, AMER1, CCND3, ID2, KIAA1549, MYCN, CUL3, CDKN2C, FANCD2, SDHB, MB, ERCC4, ATP1A1, SMAD3, DEK, ZNRF3, PTPRC, LHFPL6, BCL2, CCND1, DNAJB1, CYSLTR2, HNRNPA2B1, HMGA2, TNFRSF14, MET, PPP6C, MSN, TF, ASPSCR1, PRKCB, HOXD13, FANCC, SMARCD1, TET1, GLI1, SMARCB1, TCF3, PDGFRA, ARID2, PRDM1, MYH9, TP63, CNTNAP2, CBLB, CCR4, MED1, MAP2K1, KMT2C, KDR, TBXT, CBFA2T3, BCL6, LSM1, EIF1AX, ZEB1, BCL7A, BRD3, ACSL3, GAS7, STAT5B, DCD, FUBP1, TPM4, SOX2, GMPS, ARHGAP26, OMD, DCAF12, ABL1, TAF15, ESR1, SMAD4, BMPR1A, GNAQ, TK1, CD28, CDC73, APC, NR4A3, ZMYM3, FBLN2, KNSTRN, LMO2, PDCD1, C5, BCLAF1, HOXA13, ACVR1, EPAS1, IRF4, P2RY8, MAP3K13, HRAS, EZR, RSPO3, AXIN1, LCP1, TFPT, SP8, BTK, HSP90AB1, KDM5A, TSC1, FCRL4, QKI, IL7, PAX5, IST1, SND1, EPS15, CTNND2, PIK3CA, ZNF429, MAML2, HLA-A, CSMD3, SP1, ARHGEF12, NSD1, SDHD, TFEB, MDM4, PIK3R1, KAT6B, SPOP, KRAS, DCTN1, PRRX1, LMNA, JAK1, RHOH, FLI1, RARA, MECOM, CS, FEN1, MAP2K4, CCNC, TBL1XR1, ERBB3, CD209, LIFR, NCOA1, CD7, GPHN, COA1, SMARCE1, TGFBR2, FGFR4, MYCL, JUN, CANT1, EGFR, ITGAV, RBM10, MSH6, RNF213, PCM1, FGFR2, LASP1, WIF1, PDC, SET, KAT6A, PDCD1LG2, ARC, F12, CCR7, TFE3, AKT3, CSF3R, MYO5A, HEY1, PTK6, LZTR1, PDGFRB, FANCA, ETV6, CREBBP, FGFR1, NFE2, KTN1, GC, KDM5C, SF3B1, SEPTIN9, PLAG1, TFRC, COL3A1, XPO1, SFRP4, CLTCL1, SMO, XPA, BCL2L12, DDB2, RAP1GDS1, THRAP3, CDK1, ROS1, CHIC2, EPHA7, IK, CEP43, LIF, PTPRT, CD2, FST, ETV1, BCL10, CBFB, CHST11, TCF7, RNF2, RPN1, BUB1, AK2, NFKB2, TNFRSF17, BRD4, SUZ12, ELF3, SDC4, H3-3B, ARNT, MLH1, AIP, MMUT, NTRK3, TRIM27, TP53, ZNF521, ZCCHC8, WWP2, GNAS, HIC2, MAPK1, ID3, PPP2R1A, CIITA, MAP2, CER1, IL21R, RABEP1, IL2, FCGR2B, BARD1, KMT2D, PTPRB, RAC1, EN1, EIF1, UBP1, MNX1, PDGFB, PLCG1, MUC4, SRGAP3, PRKACA, LARP4, FOXA1, ALK, MDM2, CCNB1IP1, FOXO3, S100A7, BAP1, SIRPA, EP300, PAX3, YWHAE, A1CF, CA4, KDM6A, CSF1R, ERCC2, EML4, HIP1, CREB3L2, CUX1, RSPO2, LRP1B, YOD1, ABL2, HLF, KEAP1, SHTN1, CTNNB1, MLLT6, TCF7L2, OLIG2, BTG1, CDH11, BCL11A, PRDM16, ASXL1, FAH, BUB1B, MYC, AKAP9, EWSR1, AFF3, CNBP, NOTCH1, PPARG, APOBEC3B, NFE2L2, RUNX1, RMI2, NOTCH2, CTNND1, ASXL2, COL1A1, PCBP1, HOXA11, CD79B, CCNB1, PSD, ETNK1, STAT3, BCORL1, GOPC, HOXC11, LPP, NUTM2A, CHD4, RALGDS, TNC, MAX, POU2AF1, MYOD1, HOXA1, IL7R, MUC16, FAT1, SMAD2, ACVR2A, MALT1, CDKN2A, FBXW7, SKI, GATA3, ELN, ARHGAP5, NFIB, TCEA1, PTEN, RGPD3, LRP1, ERCC5, EXT1, MB21D2, TRIM2, MGA, KAT7, DDX10, PSIP1, RAD51, TBP, PRKAR1A, IKZF1, PRPF4, ARID1B, CLTC, ERBB4, CARD11, SS18L1, FAM135B, MT2A, NFKBIE, NBEA, ID1, GRIN2A, ZNF331, ACSL6, STAT6, RHOA, CDH1, GK, CSF1, BCL3, SF1, TENT5C, MLLT11, TOP1, AFF4, ISX, CHST1, CHD7, ATRX, HOXC13, BMP5, FANCE, ETV5, RUNX1T1, BRIP1, TNF, TRIM3, FNBP1, PC, HOXD1, RNF43, HERPUD1, UBR5, SEPTIN6, RIN2, BCL9L, FHIT, ELF4, KIT, SALL4, SRSF3, EIF3E, SDHC, EIF4A2, ATF1, PDE4D, NKX2-1, ARID1A, PPFIBP1, C3, DROSHA, SSX1, PTPRK, NPM1, SS18, NF1, LARP4B, ANK1, CARS1, NFATC2, ZNF3, GRM3, CTCF, CR1, NUTM1, DDX3X, TAL1, CREB3, PRF1, CACNA1D, CXCR4, ZNF2, CD27, DCC, STAG1, RECQL4, CHCHD7, CRTC1, AFF1, RGS7, PAX7, AXIN2, DGCR8, FAT3, CAMTA1, RBM15, ZNF384, EBF1, HIF1A, MAFB, CDK6, CEP89, NCOA4, C7, CEBPA, AKT1, ERC1, TPM3, SUFU, RCC2, HMGN2, MN1, ZBTB16, FBL, PAX8, LMO1, CCDC6, RET, PARG, FES, TNN, TBX3, PTPN1, PHOX2B, CHD2, ROBO2, DRG1, BRCA2, KLF6, XPC, VTI1A, CDH10, ZNF19, TRIM24, FOXO1, BCL2L1, CDX2, TEC, ELL, ITK, FANCF, DDIT3, MAL, USP6, WAS, FGFR3, PHF6, CBL, PTCH1, EBP, SRC, SMC1A, NDRG1, RSF1, AMT, CDKN1B, CALR, RNF4, ATR, BRAF, NONO, PER1, HNF1A, RPL5, NF2, RHO, FAM131B, PABPC1, RPL10, RB1, PTPN11, SDHA, CYP2C8, ACKR3, VHL, SGK1, TSC2, FLT4, WDCP, CYLD, TNFAIP3, NUP214, CREB3L1, RAD51B, FOXO4, DICER1, HOXD11, HOOK3, F3, PRDM2, RDM1, SFPQ, BCL9, LRIG3, THRA, LSM14A, CTNNA2, JAZF1, DCT, CRTC3, GPC3, FUS, BCR, FOXL2, EED, SPEN, MLLT3, PBX1, HOXA9, DAXX, NCOR2, RANBP2, MAF, CCND2, DDX5, RAD21, SLC45A3, PIM1, TLX1, TRRAP, AR, CA2, DNMT3A, NCOR1, CDKN1A, SLC34A2, PDE4DIP
Column: 41525_2021_229_MOESM2_ESM.xlsx-Supplementary_Data_1g-Unnamed_12
Caption: Table **1**  Supplementary Data 1

Genes (385): ZBTB1, REL, TP63, DDX6, NTRK3, FBL, TG, PIK3CB, CYSLTR2, CDC7, BCL11A, DAXX, SS18L1, ATP2B3, KMT2A, EXT2, OLIG2, RUNX1, NACA, FAT4, NKX2-1, RAN, SRC, BLM, PPP2R1A, ELF3, EBF1, MYO5A, LSM14A, ZNF479, ALK, IL21, CD28, S100A7, MAPK1, PPP6C, FANCE, IL6ST, SMAD2, RSPO3, HOXD13, VAV1, TEC, TPM3, FGFR1, RARA, FLCN, SUFU, MTCP1, ELN, PRPF4, RGS7, NCOR2, LARP4B, TNFRSF14, RHOH, TMPRSS2, AK1, CYP2C8, CSF1, NFE2L2, MAP2K4, ETV1, ABI1, WNK2, KDM5A, AKT3, PBRM1, RNF213, SPECC1, CA1, TAL2, TRIM24, YOD1, PTPRB, USP6, HOXD11, MUTYH, EIF3E, EXT1, HLA-A, BCL9, MED12, POT1, ARHGEF1, TBXT, GATA3, CLP1, DNM2, PRDM2, ERCC4, FGFR4, CHST11, PRCC, GOLGA5, MYCN, PTPN6, ERCC5, GC, FBLN2, GAS7, IL7, CD209, MAF, TAL1, POU5F1, MPL, CCNB1IP1, GNAS, EZR, HERPUD1, ACSL6, ID1, STIL, F7, NOTCH1, COL3A1, AFDN, ALB, CUL3, PHOX2B, TH, CUX1, SDC4, NUTM2A, PMS2, FAM47C, C7, MUC1, KLK2, SUZ12, POLQ, TRIM33, RHO, GNA11, AKAP9, MLLT6, ECT2, KCNJ5, HOXA1, ZNF2, BRCA1, HSP90AA1, SP8, AK2, FOXO4, KAT6B, DDX10, MLLT1, RET, NUP98, ELL, FANCC, PDGFB, SYK, ATP1A1, PTCH1, LIFR, CNTRL, AXIN1, DCAF12, ERBB4, CD79B, PRKCB, IK, MUC4, SLC34A2, FCRL4, BCL3, MB, NONO, NUTM2B, COL1A1, FAM135B, NCOA2, CALR, CLIP1, DUX4, ETV5, DCD, FCGR2B, C3, PICALM, MYH1, STAG2, RCC2, PBX1, PLCG1, MYH11, WWTR1, EPAS1, PDE4D, CA4, USP8, MLF1, RALGDS, HOXA13, CTNNA2, RPL10, MITF, MUC16, SALL4, PDCD1LG2, BRAF, FLI1, OXR1, C6, H3C2, ARHGAP26, ELF4, PPFIBP1, DROSHA, HSP90AB1, MYC, FOXO3, PRPF40B, LAT, DCC, ZNF429, ZNF384, NTRK1, CDK12, NIN, BCR, BCL7A, BCL2, SFRP4, AK3, CDK1, TRAF7, ACSL3, CHIC2, FAM131B, NR4A3, PTPRT, GATA2, SSX1, ATIC, SI, HOXA11, SGK1, PER1, ISX, TNN, TNFRSF17, FUS, BMPR1A, ARNT, RIN2, FHIT, CSMD3, RMI2, BUB1, DDX5, ZBTB16, SEPTIN9, ZNF521, NCOA4, CHEK2, SP1, ACKR3, SFPQ, STK11, CHST1, DDR2, KRAS, ANK1, MYCL, LZTR1, NFATC2, APOBEC3B, CDC73, GRIN2A, FGFR2, MAX, IKZF1, CRTC1, CASP8, ABL1, MET, PRDM1, ZCCHC8, CNOT3, LCK, SIRPA, MED1, CDH11, PAX8, TERT, RDM1, ETV6, CHD7, MECOM, AFF3, TNF, RPN1, IL6, PDC, TPM4, RSPO2, FAT3, TCP1, MSH6, PIM1, TFEB, TAF1, CNBD1, NRG1, APOB, HRAS, WT1, NDRG1, CD74, CER1, PRF1, PCM1, ERG, ATR, ERC1, PTK6, FOXR1, CBFA2T3, DCT, DCAF12L2, CEP89, LARP4, RLF, CDKN1A, XPA, CRLF2, KDM6A, EGFR, ARC, A1CF, TFRC, CDH17, TRIM2, CIC, PAX7, NCOR1, EIF4A2, PABPC1, TOP1, RGPD3, MDM2, ELK4, FGFR3, ACVR1, MNX1, CSF3R, CRTC3, TRRAP, CARS1, FANCD2, SMAD3, KL, BARD1, KTN1, TBX3, WWP2, VTI1A, ZNRF3, RABEP1, HIP1, LCP1, ESR1, IL7R, MT3, H3-3B, SDHC, ITK, ERCC2, NF2, NUTM1, PRDM16, CEP43, DRG1, F5, DDX1, BCL6, CR1, SEPTIN6, MSI2, PAX5, CDKN2A
Column: 41525_2021_229_MOESM2_ESM.xlsx-Supplementary_Data_1g-Unnamed_15
Caption: Table **1**  Supplementary Data 1

Paper: PMC8361094 (part 7 of 21)
